Gene lists read by software from the paper's tables and supplementary files (Rummagene). Names were converted to human gene symbols, whatever the organism studied; row order is not kept.

Genes (312): ABHD11, ABTB3, ACKR3, ACSL5, ACTL8, ADAMTS14, ADAMTS16, AFAP1L2, AGFG2, AGR2, AIPL1, AKR7A2, ALDH16A1, ALDH3A1, ALDH4A1, ALDOC, ALOX5AP, AMN, AMOTL2, ANGPT1, ANKRD1, ANKRD22, ANXA2R, ANXA8, ANXA8L1, APLN, APOBEC3B, ARHGEF16, ARL14, ASF1B, ASIC5, ATAD3B, ATOH8, BCAN, BCL2A1, BIRC3, BLM, BLNK, BRIP1, BSN, C13orf46, C19orf33, C20orf141, CALB2, CALR, CBR3, CCL2, CCL20, CCL26, CCN1, CCN2, CCNE1, CCNE2, CD22, CD5L, CD83, CDC45, CDK2, CDT1, CEACAM1, CENPI, CENPK, CENPX, CFAP210, CFAP44, CFAP45, CHAF1A, CHAF1B, CHTF18, CLDN2, CLMB, CLSPN, COL13A1, CPA4, CPXM1, CREB5, CREG2, CRISPLD2, CSKMT, CXCL2, CXCL8, CYTH4, DHCR24, DHCR7, DNMT1, DPF3, DSCC1, DSN1, DTL, DUSP10, DUSP8, E2F1, E2F2, EBI3, EDA, EFEMP1, EGR1, ENC1, ENHO, EPHB3, EXOC3L1, FA2H, FADS2, FAM110A, FAM111B, FAM222A, FAM81A, FANCA, FANCB, FHDC1, FIGNL1, FNDC10, FOXJ1, GALNT5, GCKR, GINS2, GINS3, GINS4, GOLGA7B, GPR3, GPRIN1, GRIN1, GRM4, H2AC12, HBQ1, HDAC9, HMX1, HPD, HTR7, HYAL4, IDH2, IGFN1, IL12RB1, IL4I1, ITK, ITPKA, JUN, KCNMA1, KCNQ2, KIAA0825, KIAA1755, KIF24, KITLG, KLF2, KLF6, KLHDC7A, LETM2, LFNG, LIG1, LMCD1, LMO2, LPIN1, LRRC20, LRRC26, LRRC45, LZTS1, MAP1A, MASP2, MASTL, MCAM, MCM10, MCM2, MCM3, MCM4, MCM5, MCM7, METRNL, METTL25, MICAL2, MILR1, MINDY4, MMP7, MPP2, MPZ, MRAP2, MRM1, MROH6, MVD, MVK, MYB, MYBL2, MYLK, MYO19, N4BP3, NECTIN4, NEURL3, NFE2L3, NFKBIE, NIM1K, NPY4R, NRGN, NTHL1, NUDT1, OGG1, OLFML3, ONECUT1, OR2I1, PALM2AKAP2, PALMD, PAQR4, PCLAF, PCSK9, PCYT2, PDCD1LG2, PDP1, PEAR1, PHF7, PHLDA2, PHYHIP, PKMYT1, PLA2G1B, PLAU, PLCE1, PLK2, POLA1, POLA2, POLD1, POLN, POLR1G, PRDM10, PRIM1, PRIM2, PRR22, PRR5L, PRSS36, PSMC3IP, PTGER4, PTGES, RABGGTA, RAC3, RAD51, RAD54L, RASL11A, RASSF10, RBM14, RECQL4, RHBDL3, RHOB, RIBC2, RNF207, RPL7A, RPS28, RRM2, SBSN, SEC14L2, SEMA3F, SFXN2, SGPP2, SHISA8, SHISAL1, SLC16A2, SLC18A2, SLC25A1, SLC25A10, SLC25A5, SLC25A6, SLC26A9, SNAI2, SP140, SPATA12, SPATA33, SPC24, SPEF1, SPNS2, SRPX, STAT5A, STK40, STMN3, STRIP2, SULT1C2, SYT12, TBC1D2, TCF19, TEDC2, TENT5B, TG, TGFB2, TGM2, THBD, TIAM1, TK1, TMEM143, TMEM86A, TMEM88, TMOD1, TNFAIP3, TNFRSF14, TONSL, TOX2, TPH1, TRAF1, TRIM10, TRIM15, TUBB2A, TUBB3, TXN, UBD, UHRF1, UNC5A, UNG, UPK3BL1, VASN, VGF, WDR76, XDH, XRCC2, ZGRF1, ZNF341, ZNF367, ZNF43, ZNF488, ZNF784
Column: ppat.1012673.s013.xlsx-Sheet_B-Unnamed_10

Genes (216): ACSM3, ADAMTS13, AKR1C2, ALDH1A1, ANKRD31, APOH, AQP4, ARHGEF4, ARMC12, ASPNAT, B3GNT9, BDKRB2, BEST1, BHLHA15, BMP2, C5AR1, C5orf47, C6orf52, CALML6, CAPG, CAPS, CCDC184, CCDC92, CCT6B, CDRT4, CELSR2, CFD, CFHR1, CHAD, CHURC1-FNTB, CIDEC, CLDN7, CLGN, CMKLR2, COL16A1, COL20A1, COL26A1, COLGALT2, COLQ, CP, CPS1, CYP2W1, CYS1, DCC, DIRAS2, DKK2, DMGDH, DNAJB9, ECHDC3, EFHD1, ELANE, EPHA6, ESRP1, F10, F7, FBXO2, FGA, FGB, FGF21, FGL1, FIBIN, FICD, FMN1, FOXQ1, FSCN2, FSTL1, FUT1, FUT3, FYN, GAL3ST2, GBP5, GDAP1L1, GDPD1, GLI1, GOLGA6L2, GPR20, GPT, GRIK5, GZMM, HAVCR2, HDAC10, HFM1, HID1, HILPDA, HLA-DRB1, HOXA13, HR, HRH2, HSF2BP, ICA1, ID1, IFITM10, IGFBP7, INHBC, INHBE, INSL4, INSYN2B, ITGA1, KCNAB1, KCNK3, KLF11, KLHDC7B, KRT83, LAMP3, LCN2, LDLRAD4, LEFTY1, LGR6, LGSN, LINGO2, LRRC31, LRRC4B, MAP2, MAPK10, MATN2, MDM2, MECOM, MMP9, MYCBPAP, MYCL, MYLK4, NEGR1, NFATC4, NKAIN1, NKAIN4, NOTCH3, NOX4, NR2E3, NTNG2, NTS, PCDH1, PCDHGA7, PDE2A, PDE3A, PDGFA, PDGFRL, PECR, PI15, PIK3R5, PLA2G2A, PLAC1, PLIN4, PRG4, PRKN, PTCH1, PTGR2, PXDNL, QRICH2, R3HDML, RAB37, RETREG1, RHCG, RNF112, RP1L1, RPS6KA2, RUFY4, S100P, SALL4, SAMD11, SAT1, SAXO4, SBK2, SCARA5, SCARF2, SCART1, SCN4A, SGCZ, SH3PXD2A, SLAIN1, SLC16A4, SLC28A2, SLC2A12, SLC2A3, SLC40A1, SLC45A1, SLC5A2, SLC7A2, SMOC1, SNORC, SPTB, SPTBN4, SSPN, ST14, ST6GAL2, ST6GALNAC3, STYXL1, SUCNR1, SUN3, SYTL1, TAFA5, TENM1, TENM3, THSD7A, TIMP4, TM4SF20, TMEM170B, TMEM190, TMEM205, TMIE, TNFSF4, TP53INP1, TRAPPC6A, TRHDE, TRIM2, TSPAN33, TVP23C-CDRT4, TXNIP, UGT1A9, UNC5B, WNT5A, XYLT1, YPEL5, ZBTB7C, ZNF469, ZNF772, ZSCAN10
Column: ppat.1012673.s014.xlsx-Sheet_A-Unnamed_0

Genes (216): ACSM3, ADAMTS13, AKR1C2, ALDH1A1, ANKRD31, APOH, AQP4, ARHGEF4, ARMC12, ASPNAT, B3GNT9, BDKRB2, BEST1, BHLHA15, BMP2, C5AR1, C5orf47, C6orf52, CALML6, CAPG, CAPS, CCDC184, CCDC92, CCT6B, CDRT4, CELSR2, CFD, CFHR1, CHAD, CHURC1-FNTB, CIDEC, CLDN7, CLGN, CMKLR2, COL16A1, COL20A1, COL26A1, COLGALT2, COLQ, CP, CPS1, CYP2W1, CYS1, DCC, DIRAS2, DKK2, DMGDH, DNAJB9, ECHDC3, EFHD1, ELANE, EPHA6, ESRP1, F10, F7, FBXO2, FGA, FGB, FGF21, FGL1, FIBIN, FICD, FMN1, FOXQ1, FSCN2, FSTL1, FUT1, FUT3, FYN, GAL3ST2, GBP5, GDAP1L1, GDPD1, GLI1, GOLGA6L2, GPR20, GPT, GRIK5, GZMM, HAVCR2, HDAC10, HFM1, HID1, HILPDA, HLA-DRB1, HOXA13, HR, HRH2, HSF2BP, ICA1, IFITM10, IGFBP7, INHBC, INHBE, INSL4, INSYN2B, ITGA1, KCNAB1, KCNK3, KLF11, KLHDC7B, KRT83, LAMP3, LCN2, LDLRAD4, LEFTY1, LGR6, LGSN, LINGO2, LRRC31, LRRC4B, MAP2, MAPK10, MATN2, MDM2, MECOM, MMP9, MYCBPAP, MYCL, MYLK4, MYO18A, NEGR1, NFATC4, NKAIN1, NKAIN4, NOTCH3, NOX4, NR2E3, NTNG2, NTS, PCDH1, PCDHGA7, PDE2A, PDE3A, PDGFA, PDGFRL, PECR, PI15, PIK3R5, PLA2G2A, PLAC1, PLIN4, PRG4, PRKN, PTCH1, PTGR2, PXDNL, QRICH2, R3HDML, RAB37, RETREG1, RHCG, RNF112, RP1L1, RPS6KA2, RUFY4, S100P, SALL4, SAMD11, SAT1, SAXO4, SBK2, SCARA5, SCARF2, SCART1, SCN4A, SGCZ, SH3PXD2A, SLAIN1, SLC16A4, SLC28A2, SLC2A12, SLC2A3, SLC40A1, SLC45A1, SLC5A2, SLC7A2, SMOC1, SNORC, SPTB, SPTBN4, SSPN, ST14, ST6GAL2, ST6GALNAC3, STYXL1, SUCNR1, SUN3, SYTL1, TAFA5, TENM1, TENM3, THSD7A, TIMP4, TM4SF20, TMEM170B, TMEM190, TMEM205, TMIE, TNFSF4, TP53INP1, TRAPPC6A, TRHDE, TRIM2, TSPAN33, TVP23C-CDRT4, TXNIP, UGT1A9, UNC5B, WNT5A, XYLT1, YPEL5, ZBTB7C, ZNF469, ZNF772, ZSCAN10
Column: ppat.1012673.s014.xlsx-Sheet_A-Unnamed_10; ppat.1012673.s014.xlsx-Sheet_A-Unnamed_20

Genes (122): ACSL5, ACTL8, ADAMTS14, ADAMTS16, AFAP1L2, ALOX5AP, ANKRD1, APLN, ARHGEF16, ARL14, ATOH8, BCAN, BCL2A1, BIRC3, BRIP1, CALB2, CCL20, CCN1, CCN2, CD22, CDC45, CENPK, CFAP210, CFAP44, CFAP45, CLSPN, COL13A1, CREB5, CREG2, CRISPLD2, CXCL8, CYTH4, DPF3, DSCC1, DTL, DUSP10, DUSP8, E2F1, EFEMP1, EGR1, ENC1, FAM111B, FANCB, FHDC1, FIGNL1, FOXJ1, GINS4, GOLGA7B, GPR3, H2AC12, HDAC9, HTR7, ID1, IGFN1, JUN, KCNMA1, KCNQ2, KIAA0825, KIF24, KITLG, KLF2, KLF6, LETM2, LIG1, LMO2, LPIN1, MASP2, MCAM, MCM10, MCM2, MCM4, METTL25, MICAL2, MINDY4, MPZ, MRM1, MROH6, N4BP3, NECTIN4, NEURL3, PCLAF, PCSK9, PEAR1, PHLDA2, PLCE1, POLA1, PRDM10, PRIM2, PSMC3IP, PTGER4, RASL11A, RBM14, RPS28, RRM2, SBSN, SEC14L2, SGPP2, SLC25A5, SLC25A6, SLC26A9, SNAI2, SP140, SPATA12, SPEF1, SPNS2, SRPX, STK40, STMN3, STRIP2, TCF19, TENT5B, TGFB2, TIAM1, TMEM88, TOX2, TPH1, TRAF1, TUBB3, UNG, ZGRF1, ZNF367, ZNF43
Column: ppat.1012673.s014.xlsx-Sheet_B-Unnamed_0

Genes (121): ACSL5, ACTL8, ADAMTS14, ADAMTS16, AFAP1L2, ALOX5AP, ANKRD1, APLN, ARHGEF16, ARL14, ATOH8, BCAN, BCL2A1, BIRC3, BRIP1, CALB2, CCL20, CCN1, CCN2, CD22, CDC45, CENPK, CFAP210, CFAP44, CFAP45, CLSPN, COL13A1, CREB5, CREG2, CRISPLD2, CXCL8, CYTH4, DPF3, DSCC1, DTL, DUSP10, DUSP8, E2F1, EFEMP1, EGR1, ENC1, FAM111B, FANCB, FHDC1, FIGNL1, FOXJ1, GINS4, GOLGA7B, GPR3, H2AC12, HDAC9, HTR7, IGFN1, JUN, KCNMA1, KCNQ2, KIAA0825, KIF24, KITLG, KLF2, KLF6, LETM2, LIG1, LMO2, LPIN1, MASP2, MCAM, MCM10, MCM2, MCM4, METTL25, MICAL2, MINDY4, MPZ, MRM1, MROH6, N4BP3, NECTIN4, NEURL3, PCLAF, PCSK9, PEAR1, PHLDA2, PLCE1, POLA1, PRDM10, PRIM2, PSMC3IP, PTGER4, RASL11A, RBM14, RPS28, RRM2, SBSN, SEC14L2, SGPP2, SLC25A5, SLC25A6, SLC26A9, SNAI2, SP140, SPATA12, SPEF1, SPNS2, SRPX, STK40, STMN3, STRIP2, TCF19, TENT5B, TGFB2, TIAM1, TMEM88, TOX2, TPH1, TRAF1, TUBB3, UNG, ZGRF1, ZNF367, ZNF43
Column: ppat.1012673.s014.xlsx-Sheet_B-Unnamed_10; ppat.1012673.s014.xlsx-Sheet_B-Unnamed_20

Genes (251): AAK1, ABHD16A, ACIN1, AGBL2, AKIRIN1, AMER1, ARHGAP5, ARHGEF6, ASIC2, ASPA, ATF3, ATP13A1, ATP1B4, AXIN1, B2M, BBX, BCL11A, BCOR, BEX3, BLK, BLNK, BMP4, BNC2, BST2, CA10, CACNB2, CASZ1, CCDC68, CCL5, CD200R1, CD40LG, CDK6, CDKN2A, CEP44, CGA, CHST11, CNTF, COL4A1, COL4A2, CREB1, CSAD, CSTF3, CUL2, CXCL10, CXCL11, DDIT3, DEPDC7, DGKB, DIO2, DLG1, DLX1, DLX4, DMD, DNASE1L3, DOCK9, DTX3L, DUSP10, DYNLT1, E2F3, EDA, EGFL6, EGR2, EHD1, EIF4A2, ELAVL4, ELK4, ELOA2, EMX2, EN1, EPAS1, EPYC, ESR1, F3, FAM13C, FBXO8, FEZF2, FLT3LG, FOXA1, FXYD5, GANAB, GATA3, GATA6, GLRA1, GNAO1, GSDMD, H4C7, HDAC4, HLA-C, HLX, HOXA10, HOXA13, HOXA6, HOXB6, HOXB7, HOXD9, HPCAL1, IFNB1, IFNL2, IFNL3, IKZF2, IL11, IL15RA, IL17RC, IL27, IL6, IL9, IRAG2, IRF9, ISG15, ITGBL1, ITPKB, JKAMP, KANK4, KARS1, KCNE4, KDM3A, KLHDC7A, KPNA3, KYNU, L3HYPDH, LCOR, LDB1, LDB2, LEMD1, LGI1, LIF, LMO3, LMO4, LOX, LRP5, LSM6, LTBP2, MAP3K11, MARCHF1, MBD6, MED13, MGAT2, MITF, MXD3, MXI1, NABP2, NCOA1, NDN, NETO1, NFIX, NOG, NPR3, NR3C2, NRAS, NT5C3A, OR3A2, PARP9, PAX2, PAX3, PBDC1, PCGF5, PDGFC, PEX12, PGM5, PHF21A, PIGR, PIGV, PITX1, PITX2, PLEKHB1, PLXNC1, PPARGC1A, PPP4R3B, PRDM10, PRDM16, PRDX5, PRKCB, PRKD3, PROX1, PSMA3, PSMB10, PSMB8, PSMB9, PTGR3, PTPRR, PUM3, RAPGEF6, RELCH, RIGI, RIMS2, RIT1, RMDN3, RMP64, RNF220, ROCK1, RORB, RTL9, RUNX1T1, SALL2, SAT1, SCOC, SEMA7A, SH3BGRL, SHANK2, SKAP1, SLAMF8, SLC22A17, SLC22A25, SLC25A14, SMAD6, SMIM14, SORBS1, SPMIP5, SREK1, STX11, STX17, SYNE2, SZRD1, TAP1, TAPBP, TASL, TBX1, TERF2IP, TFEC, TGFB3, TLCD5, TLK2, TMBIM4, TMEM108, TMEM229B, TMPRSS5, TNFSF13B, TRIM21, TRIM8, TRMT112, TRPM3, TWIST1, UBD, USF1, USP18, USP37, USP5, VAMP3, VAX1, VGLL3, VGLL4, WNT8B, XAF1, XPO4, XRN1, YWHAG, ZBED5, ZNF362, ZNF366, ZPBP2, ZSCAN2
Column: ppat.1012673.s015.xlsx-Sheet_A-IRF1_Target_Gene_Lists

Genes (258): AAMDC, ACSS2, ADAM15, ADAM23, ADORA3, ARAP1, ARHGAP5, ASPA, ATP2B1, ATP2C1, ATP6V0D1, B3GALT2, BANK1, BMF, BMP5, BNIPL, BRD9, C1orf122, CACNA1C, CALD1, CALU, CASZ1, CBX3, CCR7, CD37, CD53, CDH6, CDX1, CEP120, CES2, CIAO2B, CIITA, CNIH1, CNOT4, COL9A1, CSRNP2, CTNND2, CTSS, CUL2, CYRIA, DAPP1, DCDC1, DDX17, DDX39B, DGKA, DLG2, DLX1, DPP10, DSPP, DYRK1A, EBF1, EDC4, EHD1, EIF4A2, ELAVL4, ELMO3, EMX2, ENPP6, EPN2, EPS8, ERBB2, ESRRG, EZR, FCGR2B, FCGR2C, FES, FEV, FEZF2, FGB, FGF12, FIGN, FLI1, FNTB, FOXG1, FOXN3, GADL1, GFI1, GFRA3, GLRA1, GPBP1L1, GPR65, GRID2, GSX1, GUCY2C, HGF, HLA-C, HLA-DQA1, HNRNPA2B1, HOXA10, HOXA13, HOXB4, HOXD13, HPCAL1, HSCB, HTR3B, IFNL2, IFNL3, IKZF2, IL18BP, IL27, IRS2, ITGB7, JARID2, KIF3A, KLF6, KYNU, LAMC1, LIN28A, LMO4, LMX1A, LOX, LRRC39, LSP1, LSR, LUC7L3, LY86, LYSMD2, MAB21L1, MAB21L2, MAP3K11, MBNL1, MDGA2, MEF2C, MEGF11, MICU1, MITF, MMP13, MS4A1, MSS51, MSX1, MYL3, NAPB, NCAM2, NDC1, NEDD4, NETO1, NFAT5, NHLH2, NKX2-1, NLK, NR3C2, NRAS, NRXN3, NT5C3A, NUB1, NUFIP2, OSM, OTP, OTX1, P4HA1, PAIP2, PAX6, PCDH9, PCDHB1, PCDHGC3, PDCD10, PDZRN4, PHF21A, PHOX2B, PIAS1, PITX2, PITX3, PKIG, PLS1, PLXNC1, PPARGC1A, PPM1D, PPP1R12C, PRICKLE2, PRKCB, PRKD2, PRMT3, PROX1, PSMB10, PSMB3, PSME2, PTGR3, PTMA, PYM1, QKI, RAC1, RAD1, RBCK1, RBM39, RCOR1, RET, RIOK3, RNF31, RPA2, RPL23, RPS19, RRAGC, RSF1, SCRT2, SEMA5B, SERPINI1, SGK1, SIK3, SIM1, SIPA1L1, SKIDA1, SKP1, SLC12A7, SLC26A6, SLC4A2, SNAI1, SNTB2, SORBS1, SOX11, SOX14, SREK1, STAG1, STX16, SYNE2, TAPBP, TAPBPL, TBCC, TBX1, TBX6, TCF15, TCIRG1, TENT4B, THRB, TIA1, TMPRSS5, TNFRSF19, TNFSF13B, TNRC6A, TOGARAM2, TRAPPC13, TRIM21, TRIM23, TRIP13, TTC17, TUBD1, TUG1, TYR, TYROBP, UBD, UGGT1, USF1, USP32, VAMP8, VDAC2, VGLL4, WASF2, WNT5A, YRDC, ZBTB18, ZBTB20, ZBTB37, ZEB2, ZMAT2, ZMPSTE24, ZNF296, ZNF385A, ZRANB1, ZSCAN20
Column: ppat.1012673.s015.xlsx-Sheet_A-Unnamed_1

Genes (464): AARSD1, AASS, ABCA12, ABCC11, ABHD13, ABHD6, ACBD5, ACBD6, ACP2, ACSL5, ACTN1, ADGRE5, AFF2, AKAP12, ALDH4A1, ALK, AMOT, ANKEF1, ANKRD29, ANTXR1, APOBEC3B, APOBEC3C, APOBEC3D, APOBEC3F, APOBEC3G, APOL1, APOL2, APOL4, APOL6, AQP1, AQP8, ARHGEF11, ARL9, ARMC3, ARNT, ASNSD1, ATF3, ATF5, ATP5MG, ATP6V1E1, B2M, BARD1, BATF, BDNF, BRD7, BRIP1, BST2, BTN3A3, C1QTNF7, C2CD2, CALHM6, CAMK2G, CASP7, CCNQ, CCNT1, CCNT2, CD209, CD226, CD274, CD48, CDC42SE2, CDCA8, CEACAM1, CHAC1, CHAF1B, CHD9, CHRM5, CLASRP, CLCN4, CLK1, CLVS1, CMSS1, CNDP2, CNOT4, CNTN4, COPRS, CPA5, CPXCR1, CREB3L1, CRKL, CSF2RA, CSRP1, CTDSPL2, CYB561, CYB5D2, CYLD, CYP1A1, DCAF6, DCC, DCN, DDX17, DDX60, DHRS13, DHX15, DHX58, DNAAF4, DOCK2, DTNA, DTX3L, DUSP4, DUSP6, E2F5, ECE1, ECHS1, ECPAS, EDARADD, EEF2, EMC1, EMC9, ENTPD1, ENTREP3, EPHX4, EPSTI1, ERAP1, ERAP2, ESR2, ESRP2, ETS1, EXOC5, F5, FAM111A, FASTKD5, FBN3, FBXL16, FBXL18, FBXO4, FBXO43, FGF1, FGFR4, FKBP6, FLI1, FLT3LG, FMR1, FRMD6, FUT8, FXN, FXR2, GAPDHS, GBP1, GET1, GFOD1, GHITM, GIMAP2, GJD3, GK2, GLRX, GLYATL1, GLYCTK, GNA13, GOLPH3, GORAB, GPHRB, GRIK5, GSDMB, GSDMD, GTF2B, H2BC5, H3C11, H3C14, HAVCR1, HBD, HBS1L, HEG1, HELZ, HFE, HHLA2, HIBADH, HK1, HLA-DQA1, HLA-E, HNRNPC, HNRNPH2, HNRNPL, HPGD, HSDL2, HSPH1, HTR3D, IFI35, IFI44, IFIT1, IFIT2, IFIT3, IFNL1, IFNW1, IFT74, IKZF4, IL12RB1, IL15, IL18BP, IL4I1, ILK, INPP4A, INTS2, IPCEF1, IRF2, ISG15, JDP2, KAT8, KCNT2, KCTD7, KIAA1191, KLRD1, KRTAP20-4, KYAT1, L3MBTL4, LCMT1, LDAH, LEF1, LEUTX, LGI4, LIMS2, LIPC, LMO7, LPCAT4, LRIF1, LSG1, LUZP4, LYZL6, MAB21L2, MAPK10, MC5R, MCCC1, MCM7, MCM9, MCMDC2, MDGA1, MDK, MIDEAS, MIPEP, MITF, MLPH, MMAA, MOB3C, MOV10, MPC2, MS4A3, MTMR14, MTUS1, NCKAP5, NCOR1, NDUFC1, NEDD1, NFATC2IP, NIPSNAP1, NLGN1, NLRC5, NMI, NOD1, NPHS2, NR1H3, NR4A3, NRAP, NSMCE2, NSUN4, NTM, NUB1, NUDT4, NUP62, OAS3, OAZ1, OGFR, ONECUT3, OPTN, OR2W3, OR4S2, OR56A3, OR6A2, OR7G3, P2RY12, PAK3, PANX1, PARP10, PARP14, PARP3, PARP4, PARP9, PCDH18, PCGF5, PCNA, PDE4B, PDGFRB, PEPD, PGK1, PHF3, PI4K2B, PICALM, PIGG, PISD, PKIB, PLA2G2D, PLAAT2, PLAAT4, PLAGL1, PLIN2, PLS1, POGLUT3, POLR1B, POU6F2, PPM1E, PRELID2, PRKD2, PRRC2C, PRRG4, PRSS41, PSEN1, PSMA6, PSMB8, PSMB9, PSME1, PSME2, PTPN3, PTPN4, PTPRN2, PYCARD, RAB11A, RAB11B, RAB2B, RAPGEF2, RARB, RASSF5, RBCK1, RBM25, RBM41, RBMX, RCC2, RFFL, RGS13, RGS20, RHOJ, RIIAD1, RNF139, RNF168, RNF31, RNPS1, RPL24, RPL34, RPSA, SAMD13, SAMD9, SASH3, SCAMP1, SCN11A, SDC2, SEC16B, SEMA3E, SEPSECS, SERPINB7, SHOX, SHQ1, SHROOM3, SIX3, SLC13A1, SLC15A3, SLC1A2, SLC25A22, SLC25A29, SLC2A2, SLC35F6, SLC5A11, SNTB1, SOCS1, SP110, SP140L, SPAG1, SPIDR, SPINK1, STAG2, STEAP4, STON2, STRIP1, STXBP5L, SULF1, TAAR5, TAB3, TAP1, TAP2, TAPBP, TAPBPL, TARDBP, TAS2R10, TASOR2, TBC1D1, TBC1D32, TBX1, TBX3, TCF7L1, TCF7L2, TENM4, TFAP2A, TIMP3, TLR3, TMEFF1, TMEM119, TMEM140, TMEM174, TMEM248, TMEM65, TMEM67, TMTC1, TNFRSF14, TNFSF13B, TNS3, TOR1AIP1, TP63, TRDMT1, TRHDE, TRIM21, TRIM26, TRIM34, TRIM44, TRIM5, TRIM50, TRIM73, TRIM74, TSC22D2, TUBB2A, TXN2, UBA7, UBE2L6, UBOX5, UBR1, UBXN7, UGT1A10, UGT1A8, UGT1A9, UMODL1, UNC13C, UNG, USF1, UTRN, VEZT, VPS54, VWA3B, WARS1, WDR18, WDR25, WDR49, WDR5, WLS, XPO6, YBX3, YPEL2, ZBP1, ZBTB20, ZBTB32, ZBTB5, ZEB2, ZFHX3, ZFP37, ZIC3, ZKSCAN3, ZNF26, ZNF333, ZNF425, ZNF462, ZNF484, ZNF493, ZNF502, ZNF518A, ZNF566, ZNF583, ZNF77, ZNFX1, ZSCAN31
Column: ppat.1012673.s015.xlsx-Sheet_A-Unnamed_2

Genes (6): ESR1, HOXA13, ID1, IL11, SAT1, SMIM14
Column: ppat.1012673.s015.xlsx-Sheet_B-GSEA_Dataset1

Genes (5): ESR1, HOXA13, IL11, SAT1, SMIM14
Column: ppat.1012673.s015.xlsx-Sheet_B-Unnamed_1

Genes (5): FGB, HOXA13, ID1, MDGA2, WNT5A
Column: ppat.1012673.s015.xlsx-Sheet_B-GSEA_Dataset2

Genes (13): CLK1, DCC, DCN, DOCK2, GRIK5, ID1, KCNT2, MAPK10, SEMA3E, TIMP3, TMTC1, TRHDE, UGT1A9
Column: ppat.1012673.s015.xlsx-Sheet_B-ChEA_Dataset

Genes (12): CLK1, DCC, DCN, DOCK2, GRIK5, KCNT2, MAPK10, SEMA3E, TIMP3, TMTC1, TRHDE, UGT1A9
Column: ppat.1012673.s015.xlsx-Sheet_B-Unnamed_23

Genes (7): BLNK, DUSP10, EDA, ID1, KLHDC7A, PRDM10, UBD
Column: ppat.1012673.s015.xlsx-Sheet_C-GSEA_Dataset1

Genes (6): BLNK, DUSP10, EDA, KLHDC7A, PRDM10, UBD
Column: ppat.1012673.s015.xlsx-Sheet_C-Unnamed_1

Genes (12): ACSL5, ALDH4A1, APOBEC3B, BRIP1, CEACAM1, CHAF1B, ID1, IL12RB1, IL4I1, MCM7, TNFRSF14, TUBB2A
Column: ppat.1012673.s015.xlsx-Sheet_C-ChEA_Dataset

Genes (11): ACSL5, ALDH4A1, APOBEC3B, BRIP1, CEACAM1, CHAF1B, IL12RB1, IL4I1, MCM7, TNFRSF14, TUBB2A
Column: ppat.1012673.s015.xlsx-Sheet_C-Unnamed_23

Paper: PMC11554218 (part 2 of 2)
